Paper: PMC11004379
Source: Rummagene, which extracts columns of genes from supplementary tables. Genes are given as human symbols even where the study used another organism, and not in the table's order.

Column: Table_1.DOCX-2-Gene
Genes (9): TJP1, IL6, MUC2, GAPDH, SOD1, IL10, CAT, GPX2, SOD2
